Paper: PMC10824112
Source: Rummagene, which extracts columns of genes from supplementary tables. Genes are given as human symbols even where the study used another organism, and not in the table's order.

Column: WJGO-16-197.nxml-Table_2-Gene_symbol
Genes (37): BAG2, KDM1A, TUFM, USP1, USP10, USP11, USP13, USP14, USP15, USP17L2, USP18, USP19, USP2, USP20, USP21, USP22, USP25, USP28, USP29, USP3, USP33, USP34, USP35, USP38, USP39, USP4, USP42, USP43, USP44, USP46, USP47, USP49, USP5, USP54, USP6, USP6NL, USP9X
